Paper: PMC5390467
Source: Rummagene, which extracts columns of genes from supplementary tables. Genes are given as human symbols even where the study used another organism, and not in the table's order.

Column: 12936_2017_Article_1805.nxml--Kinase_1
Caption: human kinases, as has been a problem for some previous anti-malarial drug candidates [14, **2**]  Kinome scan profile of NCGC00100599RSK2(Kin.Dom.2-C-terminal)IKK-epsilonJAK2(JH1domain-catalytic)MYLKPRKG2KIT(A829P)MAP3K3MST4
Genes (5): IKBKE, MAP3K3, MYLK, PRKG2, STK26
